Gene lists read by software from the paper's tables and supplementary files (Rummagene). Names were converted to human gene symbols, whatever the organism studied; row order is not kept.

Genes (21): BAP1, BCOR, CBL, CDKN2A, CDKN2B, CHEK2, DNMT3A, EP300, HRAS, KIT, KMT2A, MDM4, MTOR, NF2, NOTCH1, PIK3CA, PIK3R1, PTEN, RB1, TET2, TP53
Column: mmc2.xlsx-Sheet1-Gene_Biomarker
Caption: Supplemental Table S2

Genes (51): ARID1A, ASXL1, ATM, ATR, BAP1, BCL2, BCOR, BRCA2, CBFB, CCND2, CDKN1B, CDKN2A, CDKN2B, CHEK2, CREBBP, CTNNB1, DNMT3A, EP300, ERBB2, FBXW7, FGF23, FGF6, FGFR3, HRAS, KDM5A, KDM6A, KIT, KMT2D, KRAS, MLH1, MSH6, MUTYH, MYC, NF1, NFE2L2, NFKBIA, NOTCH1, NOTCH2, NRAS, PBRM1, PIK3CA, PIK3R1, PTEN, RB1, SETD2, SMAD4, SMARCA4, SPEN, STK11, TET2, TP53
Column: mmc1.xlsx-Sheet1-Gene_Biomarker
Caption: Supplemental Table S1

Paper: PMC10594028
